Gene lists read by software from the paper's tables and supplementary files (Rummagene). Names were converted to human gene symbols, whatever the organism studied; row order is not kept.

Genes (10): NPR1, THBS2, PTGIS, COL1A1, MMP1, COL1A2, NRCAM, IL1B, ENPEP, BGN
Column: 12885_2023_11595_MOESM1_ESM.docx-0-Gene_signatures
Caption: From analysis of DEGs and relative expression levels, the expressions observed at **1**  Additional file 1: Table S1. Differentially expressed genes (DEG) between the 1-cm and far-distance tissues (5- and 10-cm) with their fold change (FC) and p-value, analyzed using the ROSALINDTM platform. Table S2. Significant cancer-related pathway alterations with their associated DEGs at 1-cm margins compared with the far-distance tissues. Pathway analysis was experimented by WikiPathways, BioPlanet, and REACTOME databases. ## are the pathways with p-Adj < 0.05 after correction of false discovery rate (FDR). Table S3. The activation Z-scores of the significantly changed biological functions analyzed by Ingenuity Pathway Analysis (IPA) software in the peritumoral tissues compared to the far-distance tissues

Paper: PMC10702019
